Source: Rummagene, which extracts columns of genes from supplementary tables. Genes are given as human symbols even where the study used another organism, and not in the table's order.

Genes (44): AGAP1 B3GALT4 CCR7 CD6 CDH22 CHST15 CIDEB CMKLR1 CPXM2 CRABP2 CSF1R CYP27B1 DAB2IP DESI2 DNAJC22 ELFN1 EPHB1 GABBR2 GRM4 HLX IGSF21 KCNJ10 KRT16 KRT17 KRT19 KRT32 KRT9 LMX1A LTB4R LTB4R2 METAP1D MPPED1 NES NHLRC1 NYAP1 PEAR1 POLE4 PTPRN2 RBFOX3 SH3BP4 TBCD TIMP2 TRIM29 U2AF2
Column: supp_table_4_bbac575.xlsx-52_CpGs-Gene_Symbol_3
Caption: chromosomal position, affected gene or nearby genes for each signature CpG and their function (**Supplementary Table S4**)  Click here for additional data file

Paper: PMC9851319
